Source: Rummagene, which extracts columns of genes from supplementary tables. Genes are given as human symbols even where the study used another organism, and not in the table's order.

Genes (8): TBP, UBC, RPLP0, B2M, PPIA, HPRT1, RPL13A, GAPDH
Column: bpw005.nxml--Gene
Caption: online genomic information databases to ensure validity: UCSC Genome Bioinformatics and NCBI Primer Blast (**Table 2**)  Reference and target gene primersB2MGAPDHHPRT1PPIARPL13ARPLP0TBPUBCNF-κB1

Paper: PMC6994071
